Paper: PMC4098135
Gene lists read by software from the paper's tables and supplementary files (Rummagene). Names were converted to human gene symbols, whatever the organism studied; row order is not kept.

Column: ece30004-0539.pdf-6-Unnamed_0
Genes (7): UBA7, C2, CLIC1, MSH5, ARHGEF15, CENPX, C6orf47
